Paper: PMC9090980
Gene lists read by software from the paper's tables and supplementary files (Rummagene). Names were converted to human gene symbols, whatever the organism studied; row order is not kept.

Column: NIHMS1781250-supplement-Supplementary_Tables.xlsx-Table_S9-Unnamed_17
Caption: as well as 20 hamadryas baboons from Filoha, Ethiopia 31 (median coverage = 11.5x; **Supplementary Table 1**)
Genes (22): ZNF536, ZNF407, RBFOX1, GIGYF2, NFASC, RAF1, RAB2A, EEF1A2, CNTN4, YTHDF3, FBN1, HACE1, GALC, RCAN1, RTN4RL1, ST8SIA2, PHIP, MLLT3, SOX6, LMX1B, HTATIP2, DSC3
